Paper: PMC7955784
Source: Rummagene, which extracts columns of genes from supplementary tables. Genes are given as human symbols even where the study used another organism, and not in the table's order.

Column: ijn-16-1977.nxml--SLNPs
Caption: method developed and optimised by Gasco’s group (Figure 1).49 The composition of each formulation (**Table 1**)  Composition and Responses of PSE Free and PSE SLNPsF1F2F3F4F5F6F7F8F9F10
Genes (8): ATP5PF F10 F2 F3 F5 F7 F8 F9
